Paper: PMC11479680
Gene lists read by software from the paper's tables and supplementary files (Rummagene). Names were converted to human gene symbols, whatever the organism studied; row order is not kept.

Column: v1.xml-Table_1-Gene
Genes (15): AGO2, BOLA3, COL4A1, DARS2, FIG4, GLS, LSS, NDUFV1, PMPCA, SCN2A, SCN8A, SLC17A5, SPTBN1, STAG2, TUBB4A
